Paper: PMC5671571
Gene lists read by software from the paper's tables and supplementary files (Rummagene). Names were converted to human gene symbols, whatever the organism studied; row order is not kept.

Column: fnins-11-00604.nxml--Factors
Caption: with high affinity and thus might reduce the effects of CRH (Potter and Vale, **1**)  Factors changed by social stress in animal models or depression in humanCRHCRH-R1CRH-BP5-HT5-HIAA/5-HT ratios5-HT1A receptors5-HT1B receptorsSERTMAO-AKLF11SIRT1R1
Genes (7): CRH, CRHBP, CRHR1, KLF11, MAOA, SIRT1, SLC6A4
